Paper: PMC13559094
Source: Rummagene, which extracts columns of genes from supplementary tables. Genes are given as human symbols even where the study used another organism, and not in the table's order.

Column: v1.xml-Table_2-Gene
Genes (5): BBS1, MC4R, NCOA1, SH2B1, UCP3
